Paper: PMC9245315
Gene lists read by software from the paper's tables and supplementary files (Rummagene). Names were converted to human gene symbols, whatever the organism studied; row order is not kept.

Column: 12890_2022_Article_2051.nxml--Unnamed_0
Caption: data visualization results showed differences in their mRNA expression levels in LUAD patients. (Fig. **1**)  CXCR1, CXCR2, CXCR4, CXCR5 and CXCR7 displayed significant regulated expression in lung cancer compared to normal from OncomineCXCR1Squamous Cell Lung Carcinoma versus normalLung Adenocarcinoma versus normalCXCR2CXCR4Lung Carcinoid Tumor versus normalCXCR5CXCR7
Genes (5): ACKR3, CXCR1, CXCR2, CXCR4, CXCR5
